Source: Rummagene, which extracts columns of genes from supplementary tables. Genes are given as human symbols even where the study used another organism, and not in the table's order.

Genes (5): CCL2 GDNF IL6 NGF NTF3
Column: 13293_2017_Article_163.nxml--Gene_1
Caption: of the artemin-responsive growth factor receptor, GDNF family receptor α3 (GFRα3) or the ADP-receptor P**2**  I/R-induced changes in gene expression in female forepaw muscles and C7/C8/T1 DRGs relative to naïvesArteminGDNFIL-1βIL-6MCP-1NGFNT-3TNFα

Paper: PMC5751812
